Gene lists read by software from the paper's tables and supplementary files (Rummagene). Names were converted to human gene symbols, whatever the organism studied; row order is not kept.

Genes (23): RNF135, TNFAIP3, TRIM13, TRIM40, USP3, USP17L2, USP15, RNF125, MEX3C, USP4, USP21, TRIM4, TRIM65, RIOK3, UBD, STUB1, TRIM38, CSNK2A1, USP25, TRIM25, SENP2, RNF122, CYLD
Column: main.nxml--Unnamed_0
Caption: precisely alter the functionality of RLRs. PTMs mainly include ubiquitination, phosphorylation, SUMOylation and acetylation (**Table 2**)  Post-translational modifications of RLRsTRIM25RNF135TRIM4MEX3CTRIM65RNF125RNF122c-CblCHIPTRIM40TRIM13A20CYLDUSP3USP21USP25USP4USP15USP17PKC-αPKC-βCKIIPP1α, PP1γRIOK3TRIM38PIAS2 βSENP2hdac6FAT10

Paper: PMC9343065
